Paper: PMC11247373
Source: Rummagene, which extracts columns of genes from supplementary tables. Genes are given as human symbols even where the study used another organism, and not in the table's order.

Column: fimmu-15-1421076.nxml-Table_1-Chemokines_lignads
Genes (7): CCL11 CCL2 CCL20 CCL3 CCL4 CCL5 CXCL8

Column: fimmu-15-1421076.nxml-Table_1-Receptors
Genes (8): CCR1 CCR2 CCR3 CCR4 CCR5 CCR6 CXCR1 CXCR2
